Paper: PMC11856820
Gene lists read by software from the paper's tables and supplementary files (Rummagene). Names were converted to human gene symbols, whatever the organism studied; row order is not kept.

Column: jox-15-00020.nxml-Table_2-n
Genes (38): AADAC, CES1, CES2, CES3, CYP1A1, CYP1A2, CYP2A6, CYP2B6, CYP2C18, CYP2C19, CYP2C8, CYP2C9, CYP2D6, CYP2E1, CYP3A4, CYP3A5, CYP3A7, CYP4A11, CYP4F2, FMO1, FMO3, FMO4, FMO5, MGST1, MGST2, STS, UGT1A1, UGT1A3, UGT1A4, UGT1A6, UGT1A9, UGT2A1, UGT2A3, UGT2B10, UGT2B15, UGT2B17, UGT2B4, UGT2B7

Column: jox-15-00020.nxml-Table_3-Protein_ID
Genes (42): AADAC, ATP2A2, CYB5A, CYP1A1, CYP1A2, CYP2B6, CYP2C8, CYP2C9, CYP2E1, CYP2J2, CYP4A11, CYP4F11, CYP7B1, ERAP2, ERLEC1, ERMP1, ERO1A, FMO3, FMO5, GSTO1, H6PD, HERPUD1, HMOX1, HSP90B1, HSPA5, HSPA9, MGST1, MGST3, P4HB, PDIA4, PDIA5, PDIA6, POR, UGT1A3, UGT1A4, UGT1A6, UGT1A9, UGT2A1, UGT2B10, UGT2B15, UGT2B7, VCP
